Gene lists read by software from the paper's tables and supplementary files (Rummagene). Names were converted to human gene symbols, whatever the organism studied; row order is not kept.

Genes (232): RS1 POMT2 SATB2 SOX5 AHI1 SETD5 DYRK1A RAD21 EZH2 BBS2 FZD4 TRPM3 KIF1A OFD1 TMEM67 FA2H SLC39A8 ROBO1 ERCC5 PUS3 CPLANE1 KIF7 DDHD2 ALG11 MAP2K1 BBS1 TCEAL1 AP4M1 COL2A1 ARID2 PCNT MEF2C CACNA1F CNGA3 NPHP1 NSD1 ASXL1 FKTN GNAT2 L1CAM KDM6A SRCAP ADSL INPP5E MYH3 ERCC2 VLDLR NSDHL BCAP31 SKI MAB21L1 UBE3B NIPBL DPAGT1 TMEM231 DLG4 HIVEP2 KDM1A CD96 TMCO1 FGD1 CSPP1 FGFR2 SMC1A PHOX2B FBN1 ATP7A POLH FLNA MKS1 CEP290 TMEM216 BBS12 NEXMIF CHD3 DCN SIL1 VAMP2 PITX2 SMC3 PIGH PEX1 PMM2 ALG6 AGK COL18A1 EMC1 NSUN2 HMGB3 TGFBR1 FANCA UNC80 MAP2K2 NALCN FKRP IKBKG ZC4H2 JAG1 ABCB7 POLR2A HNRNPU MID2 RPGR MECP2 FANCG CC2D2A ATP6V0A2 CEP164 CASK TET3 SOX3 FOXL2 OCRL FAM50A TBX15 KIF11 CREBBP PURA MCOLN1 ALX4 COG7 LAMA1 POMGNT1 ANKRD11 AKT1 HECW2 TGFB2 SMAD4 PTPN11 ATM TRPM1 CDH2 TIMM8A VPS13B DHCR7 SHOC2 KDM5C XPC TRIT1 TTC8 DHCR24 MED12 CNGB3 EBF3 SLC13A5 CELSR2 ACOX1 PORCN ATOH7 OPHN1 CTDP1 GMPPB BRAF HRAS SSR4 NDP POGZ TMEM237 OPA1 EFNB1 RPGRIP1L RAF1 SETX TCF12 KMT2A NHS DDX3X AUTS2 KIAA0753 ANKRD17 BBS4 GATAD2B SURF1 BBS7 ARL6 ROGDI SOX2 TFAP2B ALG1 GPR179 RNF135 PEX11B KIAA0586 KRAS SOBP FOXC2 PEX6 TCF4 FGFR3 CAMTA1 DMPK HUWE1 ATXN3 UBE3A EP300 PQBP1 PLK4 NYX BBS5 FMR1 FOXC1 PAX3 FOXP1 HACE1 BRCA2 CCDC174 NFIX TFAP2A TWIST1 NONO INPP5K NGLY1 CLIP1 ALDH7A1 CHD7 ADAT3 TELO2 XPA HYLS1 BBS9 DDOST COL6A2 COL11A1 TGFB3 BBS10 TGFBR2 PAX6 IQSEC2 NRXN1 KMT2D GRM6 TAF1
Column: v1.xml-Table_1-Gene

Paper: PMC12684813
